Paper: PMC11489078
Gene lists read by software from the paper's tables and supplementary files (Rummagene). Names were converted to human gene symbols, whatever the organism studied; row order is not kept.

Column: mmc1.docx-0-Gene
Genes (13): MANF, ATF6, TXN, SOD1, HILPDA, ACOT1, DGAT1, FAS, ACOX1, EHHADH, CPT1B, GPX3, CAT
